Paper: PMC9678002
Source: Rummagene, which extracts columns of genes from supplementary tables. Genes are given as human symbols even where the study used another organism, and not in the table's order.

Column: KCCY_21_2103342.nxml--mRNA
Caption: expressed mRNAs between LPS-stimulated groups treated with adalimumab for various durations and control group (**Table 3**)  Changes in the expression profile of genes differentiating keratinocyte cultures exposed to LPS and Adalimumab compared to the controls (p < 0.05; −2.0 < FC> +2.0 at least in one comparison)HRH1HRH3HNMTHTR6GABRB1GABRB3EDN1EDNRAADADRD2SNXGABRB2SLC23A2DIAPH1LYNVAMP2
Genes (16): ADA, ANXA7, DIAPH1, DRD2, EDN1, EDNRA, GABRB1, GABRB2, GABRB3, HNMT, HRH1, HRH3, HTR6, LYN, SLC23A2, VAMP2
